Paper: PMC13677196
Source: Rummagene, which extracts columns of genes from supplementary tables. Genes are given as human symbols even where the study used another organism, and not in the table's order.

Column: v1.xml-Table_1-Gene
Genes (6): ACTB BAX BCL2 CASP3 CASP8 FAS
